Paper: PMC12009355
Gene lists read by software from the paper's tables and supplementary files (Rummagene). Names were converted to human gene symbols, whatever the organism studied; row order is not kept.

Column: 41598_2025_98170_MOESM3_ESM.docx-0-gene
Genes (55): TMT1B, COL3A1, IGFBP3, GRIN1, HLA-DRB1, SPP1, PDLIM1, ETNPPL, SERPINE1, MMP9, HLA-DPA1, SFRP2, ANXA2, NNMT, CLIC1, LTF, RARRES2, S100A4, TAGLN2, COL6A2, VEGFA, MGP, SAA1, SMOC1, S100A9, TIMP1, H2AC20, RASL10A, HLA-DRB5, RBP1, SPOCD1, MT-ND6, TNFRSF12A, PDPN, PLP2, CD163, CHI3L2, COL1A2, VIM, EMP3, SOCS3, CHI3L1, COL1A1, ANXA1, COL4A2, C1R, IGFBP2, SERPINA3, SERPINH1, FABP5, FCGR3A, S100A11, SERPING1, COL4A1, HLA-DRA
